Paper: PMC9762330
Source: Rummagene, which extracts columns of genes from supplementary tables. Genes are given as human symbols even where the study used another organism, and not in the table's order.

Column: can-21-2555_supplementary_table_1_suppst1.xlsx-52_TSGs-TSG; can-21-2555_supplementary_table_1_suppst1.xlsx-Library_sgRNA_sequences-Gene_Controls
Caption: This table lists 52 TSG names, TSG sgRNA sequences, all the oncogenic interactions in vivo, full PIK3CA network, co-occurrence analysis and the epistatic expression of CDK4, DNMT1 and SPRK1in breast cancer patients  Click here for additional data file
Genes (52): AFDN, APC, ARID1A, ARID5B, ATM, BAP1, BAX, BRCA1, BRCA2, CADM2, CASP8, CBFB, CDH1, CDKN1B, CSMD1, CTCF, DUSP26, FOXA1, FTO, GATA3, KAT6B, KDM5C, KDM6A, KLLN, KMT2C, MAP3K1, MLH1, MYSM1, NCOA3, NCOR1, NF1, NF2, NFIA, PBRM1, PTEN, PTPN22, RB1, RBL2, RHOBTB1, ROBO1, ROBO2, RUNX1, SETD2, SIAH1, SMAD4, TACSTD2, TBX3, TP53, TTI2, UNC5D, USP9X, WDR11

Column: can-21-2555_supplementary_table_1_suppst1.xlsx-Full_PIK3CA_Network-gene1
Genes (15): APC, ARID1A, ATM, BAP1, BAX, CADM2, CASP8, CBFB, CDH1, CDKN1B, FTO, GATA3, KDM6A, NF2, PTEN

Column: can-21-2555_supplementary_table_1_suppst1.xlsx-Full_PIK3CA_Network-gene2
Genes (17): ARID1A, ARID5B, BAP1, CTCF, KDM6A, NF2, NFIA, PTEN, RB1, RBL2, RHOBTB1, ROBO2, RUNX1, SIAH1, SMAD4, TP53, WDR11
